Source: Rummagene, which extracts columns of genes from supplementary tables. Genes are given as human symbols even where the study used another organism, and not in the table's order.

Genes (38): CPT1B, ACOT12, ACOT6, FABP4, ACADS, ACSL1, SLC27A5, LIPE, SLC27A1, FABP1, FABP7, GK, PRKAB1, GK2, ACAD9, FASN, LPL, ACSM4, ACOX2, FABP3, ACOT1, ACAD10, ACADVL, PRKAA2, GCDH, OXCT2, FABP6, ACADL, ACOX3, SLC27A6, ACSM5, SLC27A2, ACSBG2, ACAD11, PRKAG3, FABP2, CPT1C, HMGCS2
Column: ih2300115.nxml-Table_I-Gene_Symbol

Paper: PMC10985061
